Paper: PMC333417
Gene lists read by software from the paper's tables and supplementary files (Rummagene). Names were converted to human gene symbols, whatever the organism studied; row order is not kept.

Column: ar1015.nxml--Unnamed_0
Caption: The pattern of expression of the IFN-regulated genes was complex (Table **2**)  Interferon-induced genes identified in large-scale microarray analyses of SLE PBMCGeneIFIT1OASLLY6EOAS2OAS3IFI44MX1G1P3PRKRIFIT4PLSCR1C1ORF29HSXIAPAF1G1P2Hs. 17518 (Cig5)IRF7CD69LGALS3BPIL1RNAPOBEC3BRGS1AGRNEREGTHBS1ETS1ADAM9SERPING1USP20MATKFCGR1A
Genes (28): ADAM9, AGRN, APOBEC3B, CD69, EIF2AK2, EREG, ETS1, FCGR1A, IFI44, IFI6, IFIT1, IFIT3, IL1RN, IRF7, ISG15, LGALS3BP, LY6E, MATK, MX1, OAS2, OAS3, OASL, PLSCR1, RGS1, SERPING1, THBS1, USP20, XAF1
